Paper: PMC11031400
Gene lists read by software from the paper's tables and supplementary files (Rummagene). Names were converted to human gene symbols, whatever the organism studied; row order is not kept.

Column: 41591_2024_2848_MOESM3_ESM.xlsx-Complete_Panel_Seq_Results-Unnamed_2
Genes (97): SPEN, FOSB, PBRM1, TOP2A, MAML3, DIS3L2, MLH3, POT1, RAD21, CAD, NTRK2, RELN, SNCAIP, FLT3, SYNE1, FANCF, ASXL2, CCND1, NRAS, CSF1R, SOX2, KMT2D, PTCH1, SMARCA4, RB1, PIK3CA, CDK6, XPO1, ATRX, NCKAP5, BCOR, AURKA, MYCN, TERT, MYCL, MAP3K9, FAT3, ROBO1, ERBB4, SPTA1, PTPRB, CCND3, ADGRA2, CBLB, NF2, TSC2, RELA, MYC, NAV3, TYK2, MET, ESR2, SMC3, EZH2, TP53, FOXL2, EPHA3, SETD2, GRIN2A, CTCF, EDNRB, POLQ, SMARCB1, ZFHX4, ATM, PALB2, MAP3K5, ROS1, GID4, TRAF3, MSH6, FOXP1, NOTCH3, AKT3, PRDM1, CBL, GNAS, CDC73, NF1, CCND2, MPL, FGFR3, IRF4, APC, CEBPA, MAP2K4, AKT1, TOP1, KDM6A, IKZF1, PTEN, KMT2C, ASMTL, KRAS, TFE3, HRAS, CREBBP
